Source: Rummagene, which extracts columns of genes from supplementary tables. Genes are given as human symbols even where the study used another organism, and not in the table's order.

Genes (8): G6PD, SMS, GSTP1, RRM2B, GGT1, GSTT2, GSTZ1, GSTT1
Column: fimmu-16-1571431.nxml-Table_1-SRM

Genes (8): ODC1, GSTA3, MGST3, MGST2, MGST1, LAP3, GSTA5, GSTO1
Column: fimmu-16-1571431.nxml-Table_1-PGD

Genes (8): GSTM4, GPX6, GPX7, GSTM2, GGCT, GSTA4, GGT5, GSTM3
Column: fimmu-16-1571431.nxml-Table_1-GSTM1

Genes (8): GSTA2, GCLC, RRM1, RRM2, GSR, GSTO2, GSS, GSTA1
Column: fimmu-16-1571431.nxml-Table_1-GSTM5

Genes (8): GPX3, TXNDC12, GGT7, IDH2, GPX1, GPX5, GPX2, GPX4
Column: fimmu-16-1571431.nxml-Table_1-GSTK1

Paper: PMC12078301
